Paper: PMC11947124 (part 6 of 6)
Gene lists read by software from the paper's tables and supplementary files (Rummagene). Names were converted to human gene symbols, whatever the organism studied; row order is not kept.

Column: 41419_2025_7562_MOESM1_ESM.docx-314-ENSG00000184470
Genes (32): ADAMTS13, AHSG, ANKRD2, APEX2, ATP6V0E1, ATRAID, CATIP, CCNC, DLC1, ELP6, FAM76A, GP5, KCNJ10, LENG9, MFSD11, MSI2, NOP56, PEX26, PGLS, PIK3C2B, PLD2, PPFIA4, RHNO1, SCAF8, SLC31A1, SRP9, TRIM11, TSTD1, TTC7A, ZBED4, ZDHHC5, ZNF311

Column: 41419_2025_7562_MOESM1_ESM.docx-314-TXNRD2
Genes (33): ADAMTS13, AHSG, ANKRD2, APEX2, ATP6V0E1, ATRAID, CATIP, CCNC, DLC1, ELP6, FAM76A, GP5, KCNJ10, LENG9, MFSD11, MSI2, NOP56, PEX26, PGLS, PIK3C2B, PLD2, PPFIA4, RHNO1, SCAF8, SCNM1, SLC31A1, SRP9, TRIM11, TSTD1, TTC7A, ZBED4, ZDHHC5, ZNF311

Column: 41419_2025_7562_MOESM1_ESM.docx-315-ENSG00000240057; 41419_2025_7562_MOESM1_ESM.docx-315-RP11-572M11_4
Genes (36): ACRBP, ARFGAP3, ATP5F1D, BUB3, CAGE1, CENPO, COMMD10, DCAF17, DPCD, FAM174B, FMNL3, GNG5, GPCPD1, HGSNAT, HSPD1, IFT88, KCND2, MATCAP2, MBD1, MYO1F, NCBP2L, NIPAL3, NT5DC4, PRMT1, PRRC2C, QTRT2, RBMX2, S100A14, SEH1L, SNRPG, TCEA1, THEM6, VRK3, WASF1, XRN1, ZNF397

Column: 41419_2025_7562_MOESM1_ESM.docx-316-ENSG00000279283; 41419_2025_7562_MOESM1_ESM.docx-316-RP11-417L19_5
Genes (32): BLOC1S6, BLZF1, BTAF1, CCDC90B, CDKN1B, DAP3, DRC11L, H1-3, HIGD1A, HIGD2B, HS3ST6, JDP2, LYRM2, MAPK7, MNT, MRPL11, NOL7, NUB1, OSTC, PTAR1, RAB11A, RPLP2, RSBN1, STARD3NL, STK10, TP73, TRAPPC12, TRAPPC13, TSFM, UBASH3A, ZNF622, ZSWIM8

Column: 41419_2025_7562_MOESM1_ESM.docx-317-ENSG00000252119
Genes (32): C11orf68, CCDC184, CST6, DDA1, FKBP15, GATA4, H4C14, HMG20B, LTV1, MAPK14, MCM9, MISO1, MST1R, NEFH, PIP4K2C, PITPNA, PLTP, POLR3GL, PRDX4, RSU1, SLC25A33, SPATA24, TBC1D25, TBC1D5, TMEM183A, TMEM186, TMEM51, TNNC2, TOP2B, TUBB4B, USF2, ZNF609

Column: 41419_2025_7562_MOESM1_ESM.docx-317-ACA64
Genes (34): C11orf68, CCDC184, CST6, DDA1, FKBP15, GATA4, H2AC19, H4C14, HMG20B, LTV1, MAPK14, MCM9, MISO1, MST1R, NDUFA7, NEFH, PIP4K2C, PITPNA, PLTP, POLR3GL, PRDX4, RSU1, SLC25A33, SPATA24, TBC1D25, TBC1D5, TMEM183A, TMEM186, TMEM51, TNNC2, TOP2B, TUBB4B, USF2, ZNF609

Column: 41419_2025_7562_MOESM1_ESM.docx-320-ENSG00000057252; 41419_2025_7562_MOESM1_ESM.docx-320-SOAT1
Genes (27): AFAP1L1, CDCP1, CDK11B, CNPY2, DOCK6, EXOSC10, IFT38, MBD3L1, MTOR, NSUN6, NUP107, PDK1, PRSS57, SHB, SHOC2, SPATS2, SSC4D, STN1, STRADA, TCAIM, THEMIS2, TSEN54, TTBK2, VPS16, WDCP, YRDC, ZBTB48

Column: 41419_2025_7562_MOESM1_ESM.docx-321-ENSG00000143390
Genes (30): AKT1S1, B4GAT1, BBS2, CAND1, CCDC47, EIF2B1, ELK1, FAM171A2, FANCC, FBXO34, FOLR2, FXYD7, GATAD2B, GRB10, GRIPAP1, HINT3, HSPA9, MMUT, NEDD8-MDP1, OXSR1, P3H3, PXMP2, RNASEH2A, SELENOK, SLC38A7, SNX24, SRRM3, TFB2M, TSSK6, ZNF133

Column: 41419_2025_7562_MOESM1_ESM.docx-321-RFX5
Genes (27): AKT1S1, CAND1, CCDC47, EIF2B1, ELK1, FAM171A2, FANCC, FBXO34, FOLR2, FXYD7, GATAD2B, GRB10, GRIPAP1, HINT3, HSPA9, MMUT, NEDD8-MDP1, OXSR1, P3H3, PXMP2, RNASEH2A, SELENOK, SLC38A7, SNX24, TFB2M, TSSK6, ZNF133

Column: 41419_2025_7562_MOESM1_ESM.docx-323-ENSG00000185049; 41419_2025_7562_MOESM1_ESM.docx-323-NELFA
Genes (31): C1orf198, CTNNB1, DLGAP4, EFCC1, EVC, GINS4, GLG1, GPRC5A, KIF5B, KLHL36, MAP3K1, NCS1, NXNL1, OTUD1, PALLD, PGD, PRAM1, PRRG2, PTK6, SEC22C, SERPINE1, SPATA32, SRPRA, STXBP3, TEX46, UBP1, USP39, XPO5, XPOT, ZBTB20, ZNF709

Column: 41419_2025_7562_MOESM1_ESM.docx-324-ENSG00000112624
Genes (31): ANKRD63, AP1AR, ATAD5, CGAS, CHRAC1, COX18, CRYM, CSTF3, HIBADH, IFITM3, INO80, KMT2C, LNPK, LRRC4B, MOB4, NHERF4, OSBP2, OXR1, PKD2L2, RDH12, SENP1, SHISA5, STX10, SUPT7L, TAF6, TPT1, TUBB1, VMO1, WDR54, ZNF230, ZNF326

Column: 41419_2025_7562_MOESM1_ESM.docx-324-GLTSCR1L
Genes (33): ANKRD63, AP1AR, ATAD5, CGAS, CHRAC1, COX18, CRYM, CSTF3, HIBADH, IFITM3, INO80, KMT2C, LNPK, LRRC4B, MOB4, NHERF4, OSBP2, OXR1, PKD2L2, RDH12, SENP1, SHISA5, STX10, SUPT7L, TAF6, TM9SF1, TPT1, TUBB1, VMO1, WDR54, ZNF230, ZNF326, ZNF709

Column: 41419_2025_7562_MOESM1_ESM.docx-325-ENSG00000127080; 41419_2025_7562_MOESM1_ESM.docx-325-IPPK
Genes (28): ABCF2, AGAP2, CARD9, CTSL, CUL2, CUL7, DDOST, DEPDC1, EFR3A, FA2H, GTPBP3, HOXB2, INKA1, LETM1, LYSMD3, MFF, MPP1, NAT9, PBX1, PRKAR2A, SH3PXD2A, SLC11A1, SLC27A5, SRGAP2, SWT1, TICRR, TOR1AIP1, ZNF343

Column: 41419_2025_7562_MOESM1_ESM.docx-327-ENSG00000237037; 41419_2025_7562_MOESM1_ESM.docx-327-NDUFA6-AS1
Genes (33): ACOT8, ALMS1, BAG6, BAIAP2L1, BBS7, CCDC13, CLTB, CUTC, DRG1, EPHB6, ERP29, ETV5, GARIN4, INTS8, ISOC2, JSRP1, KATNIP, LRRN4CL, MATCAP1, MRPL17, PPM1H, PYDC1, RHOD, RNF19B, SAMD11, SCAI, SEMA3B, SLC27A4, SURF6, THAP4, TMED3, TRIQK, ZFPM1

Column: 41419_2025_7562_MOESM1_ESM.docx-329-ENSG00000225465; 41419_2025_7562_MOESM1_ESM.docx-329-RFPL1S
Genes (31): APH1B, ATP8A1, C8orf33, CAPRIN2, CCDC25, CD8A, DNAJC14, FAF1, FOS, GIPC1, GOT2, HCFC2, IL17RD, LIMK2, LIMS2, MARK3, MAT2B, ORAI1, PDLIM5, PNP, RANBP9, RHOV, RNF212, SEC24A, SIGIRR, TSC22D3, USP19, ZBTB33, ZCCHC3, ZNF174, ZNF316

Column: 41419_2025_7562_MOESM1_ESM.docx-330-ENSG00000121671; 41419_2025_7562_MOESM1_ESM.docx-330-CRY2
Genes (31): ARHGAP33, ATP6V0B, AUP1, CASKIN2, CDK18, CTDSP2, DDX39A, DDX42, DPY30, EEF1A2, GALE, JAK3, KREMEN2, LDLRAP1, LRRC37B, METTL2A, MRPS23, MTDH, MTG1, POR, PPP1R12A, S100A13, SH2D4B, STEEP1, TIMM13, TUBB2B, UBB, VPS50, ZNF484, ZNF554, ZNF652

Column: 41419_2025_7562_MOESM1_ESM.docx-331-ENSG00000236682; 41419_2025_7562_MOESM1_ESM.docx-331-AC068282_3
Genes (30): ALG1, ARL4D, BCAP31, C19orf67, CA14, CDK13, DAXX, DCLRE1C, DYM, EIF1AD, GANAB, GBGT1, GNPDA2, IFT22, JARID2, MFRP, NAPSA, PGRMC2, RAI14, RALGAPA1, SDHB, SLC38A9, STARD3, SURF2, TIMCC, TSC22D1, UQCC6, VAT1, ZNF329, ZNF878

Column: 41419_2025_7562_MOESM1_ESM.docx-332-ENSG00000183696
Genes (29): ATE1, ATPAF1, ATPAF2, BZW1, CDC42, DDX60, DNA2, DNM1L, ECSCR, EGLN2, GNPDA1, GUCD1, HOOK2, IFT56, IL17RC, LST1, MED28, PLCH1, PPID, PSD4, RAD23B, RASGEF1A, SLC37A1, SLC48A1, UTP4, YDJC, ZNF35, ZNF491, ZNF593OS

Column: 41419_2025_7562_MOESM1_ESM.docx-332-UPP1
Genes (28): ATE1, ATPAF1, ATPAF2, BZW1, CDC42, DDX60, DNA2, DNM1L, ECSCR, EGLN2, GNPDA1, GUCD1, HOOK2, IFT56, IL17RC, LST1, MED28, PLCH1, PPID, PSD4, RAD23B, RASGEF1A, SLC37A1, SLC48A1, UTP4, YDJC, ZNF35, ZNF491

Column: 41419_2025_7562_MOESM1_ESM.docx-333-ENSG00000225684
Genes (30): ADIPOR1, ALDH5A1, ASIC4, CCDC88C, CELSR2, CFAP69, DNAJC7, ECE1, GCHFR, GINS1, HSPBP1, IL12RB2, KLF7, LKAAEAR1, MRPL32, MYO9B, PCF11, PIERCE1, PSPH, RBM5, SAP30BP, SREBF2, TAS1R1, TJAP1, TJP3, TMEM17, TMEM242, TSKS, TTC9C, ZNF775

Column: 41419_2025_7562_MOESM1_ESM.docx-333-FAM225B
Genes (31): ADIPOR1, ALDH5A1, ASIC4, CCDC88C, CELSR2, CFAP69, DNAJC7, ECE1, GCHFR, GINS1, HSPBP1, IL12RB2, KLF7, LKAAEAR1, MRPL32, MYO9B, PCF11, PIERCE1, PSPH, RBM5, SAP30BP, SREBF2, TAS1R1, TJAP1, TJP3, TMEM17, TMEM242, TSKS, TTC9C, ZNF763, ZNF775

Column: 41419_2025_7562_MOESM1_ESM.docx-334-ENSG00000149179
Genes (25): ABRAXAS2, ATG9A, BDP1, BRMS1, CCHCR1, CDR2L, CPNE2, HSPA4, KATNB1, KIF11, MEF2C, MFSD1, MYL7, PPP1R27, PRAF2, RFX7, RIN1, SFR1, SMC1A, ST6GALNAC2, STARD7, STMP1, TMCO1, ZSCAN31, ZXDB

Column: 41419_2025_7562_MOESM1_ESM.docx-336-ENSG00000167513
Genes (29): ADAM9, ARID3C, BRCA2, C1S, CLDN9, CYS1, EIF6, GATC, H3C13, LCMT2, LYSMD1, MRFAP1L2, P4HTM, POLE4, POP5, POT1, POU3F2, REP15, RGS19, RPN2, RRM2, STRADB, TERF1, TMEM120A, UGP2, URB1, VBP1, VRK2, ZSCAN10

Column: 41419_2025_7562_MOESM1_ESM.docx-336-CDT1
Genes (28): ADAM9, ARID3C, BRCA2, C1S, CLDN9, CYS1, EIF6, GATC, H3C13, LCMT2, LYSMD1, P4HTM, POLE4, POP5, POT1, POU3F2, REP15, RGS19, RPN2, RRM2, STRADB, TERF1, TMEM120A, UGP2, URB1, VBP1, VRK2, ZSCAN10

Column: 41419_2025_7562_MOESM1_ESM.docx-338-ENSG00000161610
Genes (35): ARFRP1, ATL3, AXL, CAVIN1, CBX6, CCNL1, CD72, CD81, CHCHD1, CIMAP1B, CIROZ, COL8A2, DCAF7, DDX28, DICER1, EMP3, ENO3, GPN2, LARP1B, LY6E, MAST3, MCF2L2, MPC2, OXCT1, PCM1, RAMAC, RCHY1, SF3A1, SLC19A1, SLC30A5, SMUG1, TBX6, TUBGCP2, WNT7A, ZNF436

Column: 41419_2025_7562_MOESM1_ESM.docx-338-HCRT
Genes (36): ARFRP1, ATL3, AXL, CAVIN1, CBX6, CCNL1, CD72, CD81, CHCHD1, CIMAP1B, CIROZ, COL8A2, DCAF7, DDX28, DICER1, EMP3, ENO3, GPN2, LARP1B, LY6E, MAST3, MCF2L2, MPC2, OXCT1, PCM1, RAMAC, RCHY1, SF3A1, SLC19A1, SLC30A5, SMUG1, TBX6, TUBGCP2, WNT7A, ZFP41, ZNF436

Column: 41419_2025_7562_MOESM1_ESM.docx-339-ENSG00000225880; 41419_2025_7562_MOESM1_ESM.docx-339-LINC00115
Genes (33): ATXN2L, AXDND1, BTN3A2, C16orf86, C19orf84, C2, CBL, CCDC124, CFAP298, CPD, EDEM3, ENSA, FAM114A2, H1-10, MAJIN, MEI1, NR3C1, NXT1, RPL32, SLC38A12, SLC43A1, SNAP47, SPTAN1, TAMM41, TMEM117, TRDMT1, TRNAU1AP, TSACC, UBE4A, WDR90, ZNF263, ZNF497, ZNF585A

Column: 41419_2025_7562_MOESM1_ESM.docx-340-ENSG00000065621; 41419_2025_7562_MOESM1_ESM.docx-340-GSTO2
Genes (36): AIDA, ANKRD39, ATP5MF, CORO6, CRKL, CRYBB1, CUX1, EAF1, FNBP1L, GAR1, GOSR1, GTF2H4, GULP1, IFNL2, IGSF11, INO80C, L3MBTL2, MBOAT2, MKS1, MRPS15, NCKAP5L, NFATC2, NR2C2, NUDT13, PACSIN2, PDPK1, PPP1R15A, PSMD7, RAB27A, SHMT2, SLC33A1, TBCB, TCP11L1, USP2, YARS1, ZNHIT1

Column: 41419_2025_7562_MOESM1_ESM.docx-341-ENSG00000222940
Genes (30): AURKAIP1, CCDC110, CPEB3, DEPDC1B, DYNC2H1, ERMARD, FBXO42, GATAD2A, GLI4, LBHD1, MARCHF8, MDK, MILR1, MYRF, NUCB1, PPP1R14D, PXT1, RAB40C, RPS19, SKA2, SLC25A1, SLC67A1, SMIM13, SRBD1, TMEM102, TMEM126B, TRIM46, UMAD1, ZDHHC19, ZMYND12

Column: 41419_2025_7562_MOESM1_ESM.docx-341-RNU6-370P
Genes (29): AURKAIP1, CCDC110, CPEB3, DEPDC1B, DYNC2H1, ERMARD, FBXO42, GATAD2A, GLI4, LBHD1, MDK, MILR1, MYRF, NUCB1, PPP1R14D, PXT1, RAB40C, RPS19, SKA2, SLC25A1, SLC67A1, SMIM13, SRBD1, TMEM102, TMEM126B, TRIM46, UMAD1, ZDHHC19, ZMYND12

Column: 41419_2025_7562_MOESM1_ESM.docx-342-ENSG00000142675
Genes (26): ACVR1, ANXA3, APMAP, ATOSA, CHD7, CPOX, ERMAP, ETFDH, FKBPL, GLOD4, KIF22, LYST, NCBP2, NPRL2, NQO1, PRPSAP2, RFXANK, SH3GLB2, SMNDC1, SPIN1, SPIRE2, ST13, XPO6, ZAP70, ZNF165, ZNF714

Column: 41419_2025_7562_MOESM1_ESM.docx-344-ENSG00000123384; 41419_2025_7562_MOESM1_ESM.docx-344-LRP1
Genes (26): AKAP8, ARHGAP1, BIN2, C1QTNF1, CEP152, CNOT7, DNAJA4, EIF3H, EPM2A, EXTL3, HES7, LMLN, NFX1, PNKP, RPGRIP1L, SLC25A25, SMC4, SMPD1, SQLE, TMEM168, TRIB2, TRIM25, TRIM8, TUBAL3, USP1, ZFP62

Column: 41419_2025_7562_MOESM1_ESM.docx-345-ENSG00000259198
Genes (26): AUTS2, BCKDHA, CDPF1, CRYBA4, DOK4, FAM90A1, GSTM5, HYAL1, IFFO2, INHA, KIZ, MIB2, MRPL28, MYBPC3, NFXL1, PRSS36, RBM19, SAAL1, SLC16A3, SMYD4, SNX8, STX12, TCF3, VAV2, ZG16, ZNF410

Column: 41419_2025_7562_MOESM1_ESM.docx-345-RP11-133K1_6
Genes (27): AUTS2, BCKDHA, CDPF1, CRYBA4, DOK4, FAM90A1, GSTM5, HYAL1, IFFO2, INHA, KIZ, MIB2, MRPL28, MYBPC3, NFXL1, PRSS36, RBM19, SAAL1, SLC16A3, SMYD4, SNX8, STX12, TCF3, VAV2, ZG16, ZNF410, ZNF670

Column: 41419_2025_7562_MOESM1_ESM.docx-346-ENSG00000166133
Genes (32): ADAMTS10, ANO6, BCL9, BIRC6, CNOT2, CWC15, CYP39A1, DORIP1, FAH, FBXL19, GJD3, GSDMD, HTRA4, MRPL46, MUC3A, NCBP3, PAM16, PLCB3, PNMA1, PPIE, PRDX6, RARRES1, RPRD1B, RXRB, TIPARP, TMEM250, TMEM54, TVP23B, ZBTB14, ZBTB49, ZMYM5, ZNF121

Column: 41419_2025_7562_MOESM1_ESM.docx-346-RPUSD2
Genes (33): ADAMTS10, ANO6, BCL9, BIRC6, CNOT2, CWC15, CYB561D2, CYP39A1, DORIP1, FAH, FBXL19, GJD3, GSDMD, HTRA4, MRPL46, MUC3A, NCBP3, PAM16, PLCB3, PNMA1, PPIE, PRDX6, RARRES1, RPRD1B, RXRB, TIPARP, TMEM250, TMEM54, TVP23B, ZBTB14, ZBTB49, ZMYM5, ZNF121

Column: 41419_2025_7562_MOESM1_ESM.docx-347-ENSG00000151500
Genes (26): BTG3, CEP170, CNTRL, ERGIC2, ERH, FAM228B, FBXO3, FHAD1, MASP2, MRPS7, NAXE, NDUFA6, PRR12, SNAI1, SPATC1L, TDP2, TOMM7, TYW5, UBASH3B, UBXN4, VPS39, WRN, ZNF555, ZNF581, ZNF678, ZNF816

Column: 41419_2025_7562_MOESM1_ESM.docx-347-THYN1
Genes (27): BTG3, CEP170, CNTRL, ERGIC2, ERH, FAM228B, FBXO3, FHAD1, IER3IP1, MASP2, MRPS7, NAXE, NDUFA6, PRR12, SNAI1, SPATC1L, TDP2, TOMM7, TYW5, UBASH3B, UBXN4, VPS39, WRN, ZNF555, ZNF581, ZNF678, ZNF816

Column: 41419_2025_7562_MOESM1_ESM.docx-348-ENSG00000066827; 41419_2025_7562_MOESM1_ESM.docx-348-ZFAT
Genes (33): ABITRAM, ACYP2, ASB16, AURKB, C11orf98, CBFA2T2, COX14, DNAL1, ERCC6L2, FAM221A, FEM1A, GALNT7, HSPB9, KIF13B, MTCL2, MTX2, NOC2L, PGLYRP1, PHLDA1, PIGQ, PLBD1, PRIMPOL, PRMT6, RBM34, RPP25L, SERTAD1, SIRT3, SNX4, SRRM5, ST6GALNAC6, TMEM208, ZCCHC2, ZNF703

Column: 41419_2025_7562_MOESM1_ESM.docx-349-ENSG00000124523
Genes (27): ACAA2, ACVR2B, CMBL, DUSP13B, ETS2, HERC6, HNF1A, HNRNPA3, IFT172, LEPROTL1, LRP8, MRPL36, NDRG1, NDUFB9, OAZ1, OSMR, PARP16, PHLDA3, PLCD3, PLP2, POLR3H, SETD3, SNX11, SUFU, TMA7, TXNL1, ZFP91

Column: 41419_2025_7562_MOESM1_ESM.docx-350-ENSG00000229893; 41419_2025_7562_MOESM1_ESM.docx-350-AC004549_6
Genes (32): ADGRE3, ATG2A, BCAS3, C17orf75, CACTIN, CCNDBP1, CDHR2, COQ2, CPAMD8, DHX29, EBP, LAMTOR2, LLGL2, MGA, MGAT5B, MLXIPL, MOGS, MTA2, NR4A1, POGLUT2, PPA1, PRPH, PSTK, RBBP6, RSBN1L, RWDD4, SEC23B, SEPTIN7, TGM2, TTLL7, USP30, WDR43

Column: 41419_2025_7562_MOESM1_ESM.docx-351-ENSG00000128463; 41419_2025_7562_MOESM1_ESM.docx-351-EMC4
Genes (31): ANKRD10, ARHGEF18, B3GALNT2, CDKAL1, COMMD2, CS, EIF5, H2BC5, HDHD5, ISG15, KIAA0319, LIX1L, LNX2, MEIS1, METTL5, MYOM1, NOXO1, OR2B2, SLC34A3, SLC9B1, SLCO3A1, TMEM179B, TSGA10, TSPYL4, TULP3, UQCR10, WDR87, YPEL3, ZNF443, ZNF615, ZNF655

Column: 41419_2025_7562_MOESM1_ESM.docx-352-ENSG00000141456; 41419_2025_7562_MOESM1_ESM.docx-352-PELP1
Genes (29): ANKRD12, ANKRD46, BNIP2, BTBD9, DBI, DDX41, DNAJB6, EMILIN1, ENC1, EP400, FANCI, GAN, GNL2, HNRNPH2, IL40, IPO7, LSM10, MSMP, NFIC, POFUT4, PRDM11, RILPL1, SCAMP4, SERGEF, SGCA, TECPR2, TPCN2, ZBED5, ZNF180

Column: 41419_2025_7562_MOESM1_ESM.docx-353-ENSG00000102981; 41419_2025_7562_MOESM1_ESM.docx-353-PARD6A
Genes (32): AP5M1, ARSG, BBS9, C1orf74, CFAP20, CHCHD10, CMTM2, CNTFR, EMC1, FABP6, FAM32A, HDAC2, KIF18A, KIF18B, KRT28, NACC2, PHLDB1, PORCN, PPRC1, PRPF4, SCAMP1, SCN8A, SH2D3C, SLC67A2, SNRPC, TMEM131, TMEM158, TPP2, UVSSA, ZFYVE16, ZNF43, ZNF700

Column: 41419_2025_7562_MOESM1_ESM.docx-354-ENSG00000163864; 41419_2025_7562_MOESM1_ESM.docx-354-NMNAT3
Genes (34): ABCA9, ANKFY1, CCDC117, CD99, COL9A2, CPT1B, CPTP, DNAJC28, DOK1, FBRS, GRN, H3C12, HRC, IL17RE, INAFM1, KLHDC4, MADD, MMACHC, MRPL42, MRPS10, NCKAP1L, NIPSNAP3B, NPM3, PARK7, PHTF1, PPP1R37, SFI1, SLC30A9, SOWAHD, TEX38, TMEM128, TRPC4AP, ZNF570, ZNF691

Column: 41419_2025_7562_MOESM1_ESM.docx-355-ENSG00000183496; 41419_2025_7562_MOESM1_ESM.docx-355-MEX3B
Genes (34): AAAS, AFG2B, AP5B1, ARSB, CENPC, COL1A1, CYREN, DDX21, FAM135A, GARRE1, HNRNPC, IL11RA, KCNN4, KLHDC7B, LPCAT1, MFN2, MPG, MPV17, MTRES1, NMNAT1, NOL9, NOS3, PRDM7, RAB39A, RCOR3, RNF39, SFTPC, SPECC1L, SUMF2, TMSB4X, VARS2, ZNF222, ZNF28, ZNF766

Column: 41419_2025_7562_MOESM1_ESM.docx-356-ENSG00000267786
Genes (26): AARS1, AQP7, ARID4B, CCDC146, CCDC92, CHRNE, CNTNAP1, DMAC2, GDAP1L1, GPR142, GRIN2D, HLA-E, INTS13, IPO8, KPNA5, MED14, MTARC2, OSBPL11, PCDHGA10, PTCD2, RAB5C, RPS4X, RPS6KB2, TCEA2, VAMP8, ZNF619

Column: 41419_2025_7562_MOESM1_ESM.docx-357-ENSG00000244335; 41419_2025_7562_MOESM1_ESM.docx-357-RN7SL687P
Genes (30): ANKRD24, AP3M1, ARMC1, ATF7IP2, CCT2, CHTF8, CSRP1, DNTTIP2, FLYWCH2, GPC2, HABP4, HLTF, IL18BP, INTS12, KCNK1, MNS1, MRPL18, NAA16, NOS1AP, PIGG, PSMD9, RAB23, RBM3, SPTLC2, SRRD, STK38, TGS1, TRIM3, TSNARE1, TXNDC17

Column: 41419_2025_7562_MOESM1_ESM.docx-358-ENSG00000259314; 41419_2025_7562_MOESM1_ESM.docx-358-CTD-3065B20_3
Genes (26): AKR7A2, ARNT, CSH2, EIF2S3, EXOC4, EXOG, FAM76B, HES4, HILPDA, KAZALD1, MBTPS2, MIER3, MMP19, MTF1, NSMAF, OAZ3, SCYL1, SLC4A2, SOCS5, SRCAP, STAT5A, TATDN2, THAP8, TMED5, TUFM, UGDH

Column: 41419_2025_7562_MOESM1_ESM.docx-359-ENSG00000135069; 41419_2025_7562_MOESM1_ESM.docx-359-PSAT1
Genes (28): AGPAT1, BCAS2, BLOC1S1, CCDC83, CHUK, CNBP, DBF4B, EEF1D, EHBP1L1, FNDC8, GEMIN2, GYS1, HBEGF, JUP, KDM1A, NRDC, PDXK, PITPNM2, POMGNT2, RBM45, RNF170, ROGDI, RPL29, SLC68A1, SPHK2, TAMALIN, TP53, TRAK1

Column: 41419_2025_7562_MOESM1_ESM.docx-360-ENSG00000173163
Genes (33): AGBL2, ATP5PB, CD80, CSTF1, FNDC3B, GRIK5, HARBI1, HIC1, ISY1, KHDC1, KIAA0753, MGAT4B, MYNN, NME1-NME2, NPR2, PAK1IP1, PDCD5, PDE4A, PSMA5, PSMD14, PURG, RNF220, SARAF, SH2D7, SLC3A2, SPATA33, SPDYC, TARS3, TNFSF12-TNFSF13, TUBGCP6, UCK2, ZCCHC14, ZNF774

Column: 41419_2025_7562_MOESM1_ESM.docx-360-COMMD1
Genes (32): AGBL2, CD80, CSTF1, FNDC3B, GRIK5, HARBI1, HIC1, ISY1, KHDC1, KIAA0753, MGAT4B, MYNN, NME2, NPR2, PAK1IP1, PDCD5, PDE4A, PSMA5, PSMD14, PURG, RNF220, SARAF, SH2D7, SLC3A2, SPATA33, SPDYC, TARS3, TNFSF12-TNFSF13, TUBGCP6, UCK2, ZCCHC14, ZNF774

Column: 41419_2025_7562_MOESM1_ESM.docx-361-ENSG00000149923
Genes (32): AGK, AGO2, APOC1, ATXN7L3, BIN3, CETN3, COIL, COL18A1, COMMD3-BMI1, DNAJC2, EFNA3, FCGR3B, FNBP4, GATD1, GNA11, LIMS1, LOXL2, NCSTN, NDUFV1, PDF, QPRT, QSER1, SECISBP2L, SGTA, SNX22, SPAG8, SPMIP4, TMEM205, YOD1, ZC3HC1, ZCCHC9, ZFAND1

Column: 41419_2025_7562_MOESM1_ESM.docx-361-PPP4C
Genes (31): AGK, AGO2, APOC1, ATXN7L3, BIN3, CETN3, COIL, COL18A1, DNAJC2, EFNA3, FCGR3B, FNBP4, GATD1, GNA11, LIMS1, LOXL2, NDUFV1, PDF, QPRT, QSER1, SECISBP2L, SGTA, SLC6A16, SNX22, SPAG8, SPMIP4, TMEM205, YOD1, ZC3HC1, ZCCHC9, ZFAND1

Column: 41419_2025_7562_MOESM1_ESM.docx-362-ENSG00000228988
Genes (30): AKAP1, BORCS8, CAPN12, CNGA4, ERCC4, FKBP1B, GOLGA8B, GRK4, KIAA1755, KLF11, LIPE, LMAN2L, LPIN3, NDUFB2, OPA1, PDK2, PFAS, PPP2R5B, PPT2, RIGI, SAXO1, SLC37A2, SPOCK2, SUGP1, TEDDM1, TESC, TRIB1, TRIP13, TUBB, UCP3

Column: 41419_2025_7562_MOESM1_ESM.docx-362-RP4-677H15_4
Genes (30): ACTL10, AKAP1, BORCS8, CAPN12, CNGA4, ERCC4, GOLGA8B, GRK4, KIAA1755, KLF11, LIPE, LMAN2L, LPIN3, NDUFB2, OPA1, PDK2, PFAS, PPP2R5B, PPT2, RIGI, SAXO1, SLC37A2, SPOCK2, SUGP1, TEDDM1, TESC, TRIB1, TRIP13, TUBB, UCP3

Column: 41419_2025_7562_MOESM1_ESM.docx-363-ENSG00000101084
Genes (27): ADAR, ARF6, ARFIP2, ASXL1, CDHR3, CEBPD, DOCK2, FOXK1, GALNS, GLRX3, GPC5, HTATIP2, KCNAB1, LRRC32, LY6G6F-LY6G6D, MIS18A, NADK2, NDEL1, NOB1, P2RX3, PLEKHH3, RPL17-C18orf32, SAMD8, TAOK1, TMED10, TTC22, UCHL3

Column: 41419_2025_7562_MOESM1_ESM.docx-364-ENSG00000159459
Genes (35): ARHGEF40, ASB8, BECN1, CDK4, CIMIP2A, DHTKD1, ERICH6, FUS, GPN3, HSDL1, IFTAP, INPP5E, KDM4B, KPNB1, LEMD1, LGI4, LRRC8B, MRGBP, NDUFA13, NXT2, OPTN, PABPN1, PCDH12, PIK3IP1, PLAG1, QPCTL, RAB1A, RAC2, RNF167, RSAD2, TMEM129, TMEM151B, UBALD1, UBE2D2, ZNF24

Column: 41419_2025_7562_MOESM1_ESM.docx-364-UBR1
Genes (34): ARHGEF40, ASB8, BECN1, CDK4, CIMIP2A, DHTKD1, ERICH6, FUS, GPN3, HSDL1, IFTAP, INPP5E, KDM4B, KPNB1, LEMD1, LGI4, LRRC8B, MRGBP, NDUFA13, NXT2, OPTN, PABPN1, PCDH12, PIK3IP1, PLAG1, QPCTL, RAB1A, RAC2, RNF167, RSAD2, TMEM129, TMEM151B, UBALD1, UBE2D2

Column: 41419_2025_7562_MOESM1_ESM.docx-365-ENSG00000104951; 41419_2025_7562_MOESM1_ESM.docx-365-IL4I1
Genes (29): ANKRD11, ATG4C, CCND2, DYNC2I1, FSCN1, GSTM2, KATNBL1, LAD1, MAPK6, MRPS9, NAPRT, NOTCH4, PTPRF, RASAL2, SAC3D1, SARNP, SEMA4C, SEMA4G, SRP14, TAF1B, TKFC, TMEM14C, TMEM222, TMEM70, TPM2, TRIM38, USH1G, VMA21, ZNF182

Column: 41419_2025_7562_MOESM1_ESM.docx-366-ENSG00000015520; 41419_2025_7562_MOESM1_ESM.docx-366-NPC1L1
Genes (36): ACADS, ALG13, ARID1B, CCDC24, CCT6A, COL23A1, COPZ1, ETNK1, GLYCTK, INTS10, KBTBD4, KCTD11, KCTD9, LRSAM1, MAGIX, MED13, NDUFAF3, PDAP1, PEX1, PPFIA3, PRMT7, PRR4, PSMB7, REXO1, RUFY1, S100A4, SHCBP1, TCEANC, TRIM23, UBA5, UBR2, UROS, VEGFA, YES1, ZNF599, ZNF740

Column: 41419_2025_7562_MOESM1_ESM.docx-367-ENSG00000225205
Genes (28): ARHGEF7, C1RL, CCDC186, CSKMT, DSE, ENOSF1, EPHA1, FBXO2, FUT8, GTPBP6, ICAM2, IKZF2, MRPS28, MYG1, NME2, PLEKHO1, PTGIR, RAB11B, RAB3IL1, RMND1, SLC60A1, SRGAP1, STAU2, TLN1, VMAC, WDR36, XRCC1, ZNF32

Column: 41419_2025_7562_MOESM1_ESM.docx-367-AC093818_1
Genes (28): ARHGEF7, C1RL, CCDC186, CSKMT, DSE, ENOSF1, EPHA1, FBXO2, FUT8, GTPBP6, ICAM2, IKZF2, MRPS28, MYG1, NME1-NME2, PLEKHO1, PTGIR, RAB11B, RAB3IL1, RMND1, SLC60A1, SRGAP1, STAU2, TLN1, VMAC, WDR36, XRCC1, ZNF32

Column: 41419_2025_7562_MOESM1_ESM.docx-368-ENSG00000139926; 41419_2025_7562_MOESM1_ESM.docx-368-FRMD6
Genes (34): ABCF3, AK8, ARK2N, BAHCC1, C2CD4A, C5orf15, CENPH, COA5, CSNK1G1, DERL3, DIPK1A, DRC3, FOXA3, GPR35, HBQ1, HERPUD1, KASH5, LIG3, LIME1, MORC3, MRPS17, NBPF11, OLFML3, RING1, RIPOR3, RPL23A, S100A2, SFT2D2, TIMM44, TMEM39B, TNFRSF8, TRPM7, UBXN8, ZFP37

Column: 41419_2025_7562_MOESM1_ESM.docx-369-ENSG00000185015
Genes (33): ARHGAP31, CENPB, CNOT1, CNPY4, COXFA4, CTNND1, DFFB, EIF3I, ELP2, ENGASE, EXOSC9, GOLGA8A, GSR, HUS1, ILRUN, INPP5B, JPT1, MAP3K13, PNO1, PSMD6, RCN2, RELB, RNF225, RPS3, SLMAP, SPATA20, TTYH1, TXNDC11, UHRF2, WDR83, ZBTB6, ZNF260, ZNF696

Column: 41419_2025_7562_MOESM1_ESM.docx-369-CA13
Genes (34): ARHGAP31, CENPB, CNOT1, CNPY4, COXFA4, CTNND1, DFFB, EIF3I, ELP2, ENGASE, EXOSC9, GOLGA8A, GSR, HUS1, ILRUN, INPP5B, JPT1, MAP3K13, PNO1, PRORP, PSMD6, RCN2, RELB, RNF225, RPS3, SLMAP, SPATA20, TTYH1, TXNDC11, UHRF2, WDR83, ZBTB6, ZNF260, ZNF696

Column: 41419_2025_7562_MOESM1_ESM.docx-370-ENSG00000269296; 41419_2025_7562_MOESM1_ESM.docx-370-AC005614_3
Genes (30): ACVRL1, ARMC10, B4GALT5, BCL10, BOP1, CCDC169, COPZ2, CWF19L1, DECR1, ID2, MAK, MIOX, MROH8, NUP210, PACSIN3, PGAP4, PRKCH, RALGAPA2, RASIP1, RNPEP, RPS3A, SPCS3, SRCIN1, STAM2, TET1, TIMM22, TMBIM1, TMBIM4, TSPAN3, ZNF438

Column: 41419_2025_7562_MOESM1_ESM.docx-371-ENSG00000106780
Genes (32): ADAM8, ANKLE2, ARHGAP6, ATF7, ATP23, CDK2AP1, CSF1, DIP2A, DPF3, DPM1, FMC1-LUC7L2, GOLGA5, HECTD1, INPP5K, ITPR2, JAK1, KLHL10, M1AP, NEU1, NR2C2AP, POLN, PPP3CB, RDH10, RPL41, RTL8A, SNRNP200, TMEM201, TMEM263, XKR7, ZNF207, ZNF616, ZNF865

Column: 41419_2025_7562_MOESM1_ESM.docx-371-MEGF9
Genes (32): ADAM8, ANKLE2, ARHGAP6, ATF7, ATP23, CDK2AP1, CSF1, DIP2A, DPF3, DPM1, GOLGA5, HECTD1, INPP5K, ITPR2, JAK1, KLHL10, LUC7L2, M1AP, NEU1, NR2C2AP, POLN, PPP3CB, RDH10, RPL41, RTL8A, SNRNP200, TMEM201, TMEM263, XKR7, ZNF207, ZNF616, ZNF865

Column: 41419_2025_7562_MOESM1_ESM.docx-372-ENSG00000111364; 41419_2025_7562_MOESM1_ESM.docx-372-DDX55
Genes (32): ABHD16A, ACSF2, CCDC149, CCDC57, CCNH, CFAP43, CYTH1, DNAH2, ELAPOR2, ELOVL5, EPB42, FARSA, HDAC3, HFE, KCNC4, LRRC46, MAP1LC3BP1, MPLKIP, NRDE2, POLR1H, RAG2, RETREG2, SLC35B1, SLC35B2, SUSD1, TACC3, TCEANC2, TCF12, VANGL2, WDR5, WWP2, ZNF680

Column: 41419_2025_7562_MOESM1_ESM.docx-373-ENSG00000259717; 41419_2025_7562_MOESM1_ESM.docx-373-LINC00677
Genes (33): AHSA1, AIRE, ANG, BSDC1, C16orf95, C1QTNF6, CALML4, CCNB2, CCPG1, CHCHD7, CLIP1, CSGALNACT2, DEF6, DHRS4, DHX30, DPH1, DPH2, KANSL2, KCNAB3, KIF17, KIF21A, MAPK11, PCMTD2, PCYT1A, PDLIM1, RAB29, RBM8A, RC3H2, SLC6A9, SP100, SRP19, TNFAIP3, TRMT10B

Column: 41419_2025_7562_MOESM1_ESM.docx-374-ENSG00000127526; 41419_2025_7562_MOESM1_ESM.docx-374-SLC35E1
Genes (34): ACD, ADGRV1, ANKRD53, ARAF, ARPC5, BCLAF1, C20orf204, CD82, CIRBP, CPLX3, DIO1, EPN1, ERP44, FAM222A, FBXO30, FBXO36, GOLGA7, IRGQ, MAFG, MRPL24, MYO1D, NCLN, PRDX5, PRPF39, RAB32, RPL39, SUSD3, TEX10, TOX4, TRIM39-RPP21, UBLCP1, ZNF18, ZNF562, ZNF565

Column: 41419_2025_7562_MOESM1_ESM.docx-375-ENSG00000132603; 41419_2025_7562_MOESM1_ESM.docx-375-NIP7
Genes (32): ABT1, ACTR3, BRIX1, CAMSAP3, CEP83, CRHBP, DEXI, GGCT, HEXA, HOXA7, IFT20, INSIG1, KCTD10, MAP4K1, MMP15, NELFB, OSCP1, POLR2G, POMP, RAPSN, REN, RPP14, SLC7A6OS, SLC9A3, STAG1, STYXL1, TBCCD1, THOC2, TOM1, VAMP7, WARS2, ZC3H8

Column: 41419_2025_7562_MOESM1_ESM.docx-376-ENSG00000168118; 41419_2025_7562_MOESM1_ESM.docx-376-RAB4A
Genes (28): ADGRG3, ANKH, APOC2, BTRC, CEP131, CMTR1, COX7A2, EI24, HAL, LGALS3BP, MPZ, MRPS2, NCBP1, NFYC, NUMBL, PLEKHG5, POLD4, POLR1G, PRP4K, RASGRP1, RPS27, SELENON, SFXN2, SHKBP1, SLCO4A1, TRAF3IP3, UBOX5, YTHDC2

Column: 41419_2025_7562_MOESM1_ESM.docx-377-ENSG00000116191
Genes (31): BRWD3, C2orf68, C5AR1, CMC1, DGKZ, DND1, EPHX1, FHIP1A, GJC3, GSDMA, GUCA1A, IDH3A, IFT54, IMPA1, KISS1R, MAN2A1, MPHOSPH8, MRPS12, PIKFYVE, PIWIL4, POLR1E, RNF20, SERTAD3, SWSAP1, TTC28, VMA12, WIPI2, ZKSCAN4, ZMAT5, ZNF594, ZNF639

Column: 41419_2025_7562_MOESM1_ESM.docx-377-RALGPS2
Genes (32): BRWD3, C2orf68, C5AR1, CMC1, DGKZ, DND1, EPHX1, FHIP1A, GJC3, GSDMA, GUCA1A, IDH3A, IFT54, IMPA1, KISS1R, MAN2A1, MPHOSPH8, MRPS12, PIKFYVE, PIWIL4, POLR1E, PRSS50, RNF20, SERTAD3, SWSAP1, TTC28, VMA12, WIPI2, ZKSCAN4, ZMAT5, ZNF594, ZNF639

Column: 41419_2025_7562_MOESM1_ESM.docx-378-ENSG00000119969
Genes (26): AGBL3, BCL7B, BET1, C5orf47, CHLSN, ENPP7, INCA1, INTS5, ITPRIPL2, KDF1, LOC730098, MRPL43, PAXBP1, PSCA, RBM18, RPL12, SCNN1D, SENP5, SGF29, SPATA46, SPTSSA, SSR4, TEN1, UNC5CL, UQCRQ, WDR73

Column: 41419_2025_7562_MOESM1_ESM.docx-379-ENSG00000226803
Genes (34): AP4S1, ARRDC4, ATF7-NPFF, BFSP1, CACNA2D4, CD27, CDH24, ECHS1, GARNL3, HASPIN, KCNRG, KDM5C, KIF20B, KNTC1, METTL15, MTMR14, NEIL3, NEK11, OR6S1, POLR1C, PPM1D, PROB1, PTGS1, PTTG1IP, RNF207, SGK1, SHPK, SLC25A23, TOM1L2, TRMT2B, VPS18, VRTN, XRCC5, ZNF30

Column: 41419_2025_7562_MOESM1_ESM.docx-379-RP11-203B9_4
Genes (33): AP4S1, ARRDC4, BFSP1, CACNA2D4, CD27, CDH24, ECHS1, GARNL3, HASPIN, KCNRG, KDM5C, KIF20B, KNTC1, METTL15, MTMR14, NEIL3, NEK11, OR6S1, POLR1C, PPM1D, PROB1, PTGS1, PTTG1IP, RNF207, SGK1, SHPK, SLC25A23, TOM1L2, TRMT2B, VPS18, VRTN, XRCC5, ZNF30

Column: 41419_2025_7562_MOESM1_ESM.docx-380-ENSG00000275708
Genes (27): ACTR1A, AFG2A, ARL8B, CAMTA2, CAPN2, DDX56, FUBP1, FXN, GDF7, GNPNAT1, H3C15, IGSF9, MOCS2, NCAPD3, NEK5, NFKBIL1, PHB2, PIGS, PKIG, PTGR2, RBMXL1, RCAN1, RFC3, RRP36, SRD5A1, THAP6, TUG1

Column: 41419_2025_7562_MOESM1_ESM.docx-380-MIR3648-1
Genes (28): ACTR1A, AFG2A, ARL8B, CAMTA2, CAPN2, CRIP1, DDX56, FUBP1, FXN, GDF7, GNPNAT1, H3C15, IGSF9, MOCS2, NCAPD3, NEK5, NFKBIL1, PHB2, PIGS, PKIG, PTGR2, RBMXL1, RCAN1, RFC3, RRP36, SRD5A1, THAP6, TUG1

Column: 41419_2025_7562_MOESM1_ESM.docx-383-SLC6A2
Genes (18): APP, AVPR1A, AVPR2, CRHR1, CYP17A1, F2, GCGR, HDAC1, HDAC2, HDAC6, HSD11B1, MAPK14, MDM2, NR1H4, OXTR, SLC6A3, TACR2, TRPA1

Column: 41419_2025_7562_MOESM1_ESM.docx-384-Common_name
Genes (23): ADORA2A, ALOX5, F10, GSK3B, HCRTR1, HCRTR2, ITK, KCNA5, KCNK3, KIF11, MERTK, PDE10A, PDE2A, PRKCA, PTGS1, PTGS2, PTPN1, S1PR1, S1PR3, SCARB1, SCD, SLC10A2, TYRO3

Column: 41419_2025_7562_MOESM1_ESM.docx-385-Common_name
Genes (24): ABL1, ADORA2B, CCR9, CNR2, CSF1R, CYP19A1, EPHX2, FDFT1, FLT1, FLT3, HSP90AA1, IGF1R, INSR, KIT, LCK, MAP3K20, MTNR1A, MTNR1B, PDGFRB, PKM, PRCP, RET, TGFBR1, TGFBR2

Column: 41419_2025_7562_MOESM1_ESM.docx-386-Common_name
Genes (24): ALK, BMX, BRAF, CYP2C9, CYP3A4, ELANE, FGFR3, FGFR4, FGR, JAK2, LYN, MET, MST1R, NTRK1, NTRK2, NTRK3, PDE4D, REN, ROS1, SRC, SYK, TIE1, VDR, ZAP70

Column: 41419_2025_7562_MOESM1_ESM.docx-387-Common_name
Genes (7): BCL2, CYP11B1, CYP11B2, GRM1, GRM2, MC4R, PER2
